Source: Rummagene, which extracts columns of genes from supplementary tables. Genes are given as human symbols even where the study used another organism, and not in the table's order.

Genes (9): ACAN, COL1A1, COL2A1, COMP, MEF2C, MMP13, RUNX2, SOX9, TBP
Column: bioengineering-11-00513.nxml-Table_3-Gene_Symbol

Paper: PMC11118827
